Paper: PMC9877713
Gene lists read by software from the paper's tables and supplementary files (Rummagene). Names were converted to human gene symbols, whatever the organism studied; row order is not kept.

Column: HIS-82-407-s001.docx-0-Supplementary_Table_3_Marker_genes_used_for_cell_type_characterization_1
Caption: characterisation of the pathway score and cell types are shown in Supporting information, Table **S3**  Table S3. Marker genes used for cell type characterization  Click here for additional data file
Genes (35): TRAT1, CD209, MS4A1, HDC, PTPRC, GZMA, FCAR, CD8B, PRF1, S100A12, LAG3, KLRK1, FPR1, GZMH, CD6, FCRL2, CD163, CCL13, CSF3R, PTGER4, CTSW, CD3E, CD8A, CD19, SIGLEC5, GZMB, PNOC, SH2D1A, NKG7, CPA3, TNFRSF17, KLRD1, CD3G, MS4A4A, CD3D

Column: HIS-82-407.nxml--Gene
Caption: No significant differences in time to death from symptom onset (P = 0.8**2**)  Correlation scores of differentially expressed genes to the SARS‐CoV‐2 pathway score with corresponding P‐valuesIFIH1RSAD2IFI44LS1PR1ISG20IL18R1HLA‐EIFIT1CXCL13BST2TNFRSF10BGBP3TGFBR2TEKCFLARMYC
Genes (15): IFIH1, RSAD2, MYC, TGFBR2, IFIT1, IL18R1, GBP3, TNFRSF10B, BST2, IFI44L, CFLAR, S1PR1, TEK, ISG20, CXCL13
